Source: Rummagene, which extracts columns of genes from supplementary tables. Genes are given as human symbols even where the study used another organism, and not in the table's order.

Genes (7): STAT3 AR IRAK4 BRD9 BRD4 BTK MDM2
Column: fgene-15-1434002.nxml-TABLE_3-Target

Paper: PMC11321987
